Paper: PMC9244142
Gene lists read by software from the paper's tables and supplementary files (Rummagene). Names were converted to human gene symbols, whatever the organism studied; row order is not kept.

Column: DataSheet1.docx-0-Nearest_Gene
Caption: Click here for additional data file
Genes (71): DRD2, MLLT10, ACSS3, ADGRB2, TGFBRAP1, CLIP1, NYAP2, PABPC4, SWT1, BCL11A, RPL10L, TRAIP, CCT3, NRXN3, NMT1, AUTS2, ILRUN, PPARG, UFL1, HTT, PPP1R3A, SDCCAG8, H1-10, PCCB, NPAS3, STX1B, TMTC2, CCNT2, JMJD1C, SLC39A8, PCDH10, ZBTB22, AHCY, NAA30, AKAP6, MAST3, CENPC, BTRC, CGGBP1, SETD5, TUFM, MST1R, BTN3A2, KLHL32, ADAM15, NEBL, TMEM129, CTBP2, FOXP1, WDR25, KPTN, ARHGAP15, TCF4, TYW1, FTO, GDF5, IGSF3, MTCH2, ZNF568, IGF2BP1, MAML3, KNTC1, KDM4B, FHL2, E2F3, RTN4RL1, CRTC1, PIK3C3, CRTAC1, TFAP2B, CCNE1
